Source: Rummagene, which extracts columns of genes from supplementary tables. Genes are given as human symbols even where the study used another organism, and not in the table's order.

Genes (81): ALDH1A2, AP1S3, ARL10, ARL4D, BMP5, BTC, CFAP43, CLBA1, CST8, CXADR, DDI1, DNAJB14, E2F6, EPPIN, EPPIN-WFDC6, ETS1, F8A1, F8A2, F8A3, FOS, GCH1, GYS2, H2AP, HPS5, IAPP, ITGB3, KBTBD4, KCNA5, KRT6A, KRTAP1-5, LILRA3, LRFN5, MBIP, MOB3A, MRI1, MYEOV, NCAPG2, PABPC1L, PCBD2, PDE8B, PITPNM1, PLCXD3, PLPBP, PMP2, POLD4, PRELID2, PRKAG3, PSME3, RILP, RMI2, RNF182, RRAGD, RUFY4, SEMA3A, SERPINB10, SERPIND1, SHISA9, SLC13A3, SLC28A3, SMCO1, SNURF, SOSTDC1, SSUH2, SYT5, TCFL5, TF, TFDP3, TFRC, TGIF2LY, TMEM123, TNFSF10, TNFSF18, TOX3, TTC29, UBTD2, WDR44, XKR9, ZFP30, ZFP69B, ZNF627, ZNF823
Column: Data_Sheet_3.xlsx-TargetScan-Target_gene
Caption: Click here for additional data file

Genes (92): ACVR2A, ADSS2, ALDH1A2, ARL13B, ATP1B1, BAHD1, BCL2L14, BMP2, BPY2, BTAF1, CADPS, CARF, CCAR1, CDH2, CLN3, CNOT2, CXADR, DAAM1, DDI1, DNAJB14, DRC11, DSCC1, ECT2, ERBIN, ESR2, ETF1, FGF14, FHL5, FOS, GCH1, GLA, GPHN, GRIA2, GYS2, HERC3, HMGN2, HS6ST2, HYDIN, IL23R, KMT2E, KRTAP1-5, LHFPL3, LHX9, LILRA3, LRATD1, LRFN5, LTAP1, MAP10, MRI1, NBR1, NDUFAF6, NF1, NREP, NTNG1, OPRM1, PBX3, PDE8B, PHF19, PIK3CA, PITPNM1, PRKAG3, RAP1B, RGS7BP, SEH1L, SEL1L3, SEMA3A, SLC13A3, SLC16A7, SLC35A2, SMARCAD1, SOSTDC1, SOX2, SPATA6, TAOK1, TBK1, TET1, TGIF2LY, THSD7B, TIMM23, TMEM123, TNFRSF10B, TOX3, TRIM34, TRIM6-TRIM34, TSGA10, UNC80, UVRAG, VPS13C, WDR44, ZFP30, ZNF385B, ZNF423
Column: Data_Sheet_3.xlsx-miRanda100-mRNA
Caption: Click here for additional data file

Genes (100): ADCYAP1, ADGRF3, AFF2, ALDH1A2, ALG10B, APPL1, ARHGAP26, ARHGAP42, ARPP19, BAZ2B, BORA, BTC, C11orf58, C1orf52, CAPN6, CBLN4, CCDC186, CNTN3, COA5, COL6A1, COLEC11, CST8, DTNB, EEIG1, EFCAB13, EMCN, ETF1, EXOC6, F8A1, FOS, GCH1, GPALPP1, GRIA2, HPS5, HYDIN, IDS, INHBC, KANK2, KIRREL1, KLHL15, KRTAP1-5, LAMTOR3, LCOR, LHX9, LILRA1, LMOD1, LRATD1, LTAP1, M1AP, METAP2, MKLN1, MRI1, NBR1, NDUFAF6, NR6A1, NREP, NRXN1, NUP50, ONECUT1, P4HA1, PCTP, PIEZO2, PITPNM1, PKD2, PLCXD3, PRDM15, RANBP10, RBMY1A1, RBMY1D, RBMY1E, RRAGD, RTL3, SELENOO, SEMA3A, SERPINB10, SERPIND1, SHISA7, SHISA9, SLC28A3, SPRED3, STAT5B, STEEP1, SYT17, TAOK1, TFDP3, TOX3, TRIM34, TRIM6-TRIM34, TRPS1, TTC29, UNC80, USP37, WDR44, WLS, YWHAB, ZDHHC2, ZEB2, ZFP30, ZNF347, ZNF770
Column: Data_Sheet_3.xlsx-miRDB100-Gene_Symbol
Caption: Click here for additional data file

Genes (7): ALDH1A2, GCH1, MRI1, PITPNM1, SEMA3A, WDR44, ZFP30
Column: Data_Sheet_3.xlsx-Venn_Analysis-FOS
Caption: Click here for additional data file

Paper: PMC7680841
